Paper: PMC5215527 (part 1 of 2)
Gene lists read by software from the paper's tables and supplementary files (Rummagene). Names were converted to human gene symbols, whatever the organism studied; row order is not kept.

Column: srep40154-s6.xls-5_Top_100_genes_of_AD-Unnamed_1
Caption: Supplementary Table 5
Genes (97): BRCA2, PRRT2, PTPA, PRB2, ADAM10, ESR1, TGFB1, NOS3, SERPINA3, CYBB, NFKB1, PSEN2, CTSB, LAMC2, CSF1, IL12A, COX5A, NTRK1, MAPK3, NOS2, IDE, CA1, APOB, IL1A, CTNNBIP1, PHF1, PTGS1, JUN, PSEN1, TP53, ABCA1, IL1RN, SYP, POLE4, TPPP, GSK3B, CTSD, FAS, MAP2, CST3, BCHE, PRNP, PLA2G7, HMOX1, CREB1, FGFR3, CLU, PIK3CA, PPARG, UBE4A, PIN1, CDK5, SNCA, SRC, CHRNA7, AKT1, ACE, IL6, SORL1, APLP2, MAPT, NGF, S100B, SOD1, MAOB, BCL2, A2M, NCSTN, GFAP, CHAT, VEGFA, APOE, GRINA, MTHFR, CHRM1, BACE1, CASP3, PTGS2, PPP2CA, GCLC, BDNF, F2, TNF, NGFR, IL1B, CDKN1A, IL6R, CA2, LDLR, LRP1, MAPK14, BAX, MAPK8, MAPK1, APP, MME, IFNG

Column: srep40154-s4.xls-3_Disease-related_genes-Unnamed_3
Caption: Supplementary Table 3
Genes (633): BCL3, MMP1, SCARB1, AP3M1, UBQLN1, GSTO2, F13A1, SLC2A2, CHRNA7, HHEX, MS4A4A, CALHM2, GSTO1, C4B, PICALM, RUNX1, SORCS1, BLMH, NGB, GNA11, IL10, ALDH18A1, SGPP1, TGM4, DYRK1A, KAT6B, CHRM1, LRPAP1, ENPP1, VPS26A, SIRT1, PTGS2, IFNG, MCM3AP, NDUFS1, EBF3, IL1A, CDX2, PRND, CFH, IL6, CYP39A1, TUBB, MTR, RXRA, FABP4, ARMS2, LIPE, SRP72, CYP46A1, TFAM, DNAJC28, SNCG, NPC2, TANK, HPSE2, TLR4, MINDY1, LIPC, MALRD1, CHRNA6, LDLR, ADCYAP1R1, IL1B, ZWINT, CPE, GC, UCHL1, DLD, ADAM9, TANC2, PMVK, GSTM3, RFTN1, CSF1, CYP2C19, NCOA2, WRN, M6PR, CARD8, RFC1, LPAR5, CHRNB4, APOM, TIMP1, CRP, RPS15, HMGCR, CHST3, PNMT, RXRB, ART3, CLCNKB, LMNA, LCK, ARID4A, KIF11, CCL3, ATXN1, MTHFR, PPARGC1A, BCR, ABCG4, VLDLR, NEUROG3, CALHM1, SLC11A2, MAOA, KANSL2, TNFRSF14, EPHA4, HMOX2, TACR2, HK1, NDUFA6, GRB14, GMEB2, ECHS1, SYN3, ATF7, NOS2, ECE1, PPP2R1A, TRAF2, PTEN, MINPP1, SOAT1, ACAT2, SREBF1, SNCA, PPP2R2B, IGF1R, BCAM, CAND1, C2, EBP, ADAM10, CAST, UBE2D1, HPCAL1, TP53, GAL, NCSTN, SLC18A3, BCHE, RPS6, ALDH2, SORCS3, HIF1A, NCAPD2, TSPAN15, BICC1, NTRK2, CCL8, FDPS, FGL2, XRCC1, MAPK8IP1, ABCC8, APBB1IP, KCNJ6, PLCE1, CHRFAM7A, COL25A1, NQO1, LRP1, ABCA2, ARSB, COL11A1, PPARD, RTN3, NDUFS7, NGFR, SAR1A, TAPBPL, TRAK2, CD40, ABCA1, HSPA1B, GNB3, PIN1, CD33, TOMM40, BIN1, ABCG5, CFB, HTRA1, CSK, CSN1S1, HK2, SEMA4D, ABCA12, KCNJ11, CAV1, TGFB1, PPARA, RELN, GSTM4, LRP6, DBH, APBA1, LHB, UBE2I, LSS, HMGCS1, EPHA1, ACE, PDE3B, NXPH1, MT-ND5, FYN, ACAD8, SLC11A1, SORT1, ADORA2B, AGER, POMT1, SFRP5, SUPV3L1, SLK, INPPL1, BACE1, NOTCH4, POMT2, ESR2, SEL1L, PCED1B, SAMSN1, C1R, APOBEC2, PRDX6, PHKG2, PYY, PFKM, A2M, NDUFA8, PIK3R1, HNF1B, HSD11B2, CCR5, TARDBP, CNTF, MTHFD1, MAGI2, OGG1, CXCL8, FCER1G, TFCP2, CELF2, REN, SERPINE1, CRHBP, SORL1, DNAJC12, MAOB, RASSF4, NDUFB8, CCNT1, TP63, ADAM12, ACHE, DRD3, EXOC3L2, TMED8, MMP3, PON1, NOS1, CTNNA3, THRA, FGF1, SIGMAR1, PCDH11X, HSPG2, CACNB2, LRP8, CASP6, NFKBIA, VPS35, CYP4F3, GSK3B, VCP, CDKN2A, CRH, TNK1, PRKAA1, ATP6V0A4, DRD4, EVA1C, TET1, INSR, DNMBP, TNFRSF4, GAB2, AHR, CAMK1G, CHRNA3, VEGFA, CXCL10, HTR6, GSTP1, NDUFS4, CYP2D6, CDK5, CCL5, GRB7, EFEMP1, COX10, TMC5, CTSS, TLL2, CHRNA4, PPP1CC, GSTT1, MIF, IFT74, CD2AP, LRRTM3, SERPINA1, KLC1, SCD, NAT1, FLOT1, NGF, DOP1B, ANK3, TMEM63C, PGBD1, AKT2, MPO, PZP, AKAP8, PGAM1, HMOX1, NEUROD1, GBP2, BDNF, RPS6KA2, DVL1, HFE, CD36, LPA, PLAU, ACAN, GBA1, MYH13, AVPR1A, APBB1, ADRA2A, NOS3, CYP2C8, USF2, APOBEC1, GRIN2B, VCL, PPP1R3A, COG2, CCDC134, PON3, BACE2, TF, NTRK1, PSEN2, TNFRSF1A, NEURL1, HTR2A, ALOX5, OPTN, PLAT, MYH8, CECR2, GRN, GOT1, PPM1H, TBP, GOLM1, WNT8B, INS, LTA, PPARG, APOA2, CHRNB2, SOS2, TNMD, APOA1, OTC, SGPL1, PARP1, GSTZ1, AR, PCSK9, SH3PXD2A, HMMR, ALB, LPL, YWHAZ, GLOD4, ESR1, CDK5R1, PPP3CB, ACO2, WWC1, TM4SF5, CR1, BAG3, LRP3, TAP1, CTSG, PPIL2, APOA4, GYS1, LRAT, ACSL4, HSPA5, ICAM1, GPD1, CST3, IL18, CAV3, ABCC9, CCR2, APBB2, ALOX5AP, RGS4, SOD2, MAPT, POU2F1, WHRN, APH1A, CAT, PPP1R10, ABCB1, ZNF292, SORCS2, CHAT, NPY, KIF18B, DAPK1, EPC2, TNF, SERPINF2, PSAP, TPH1, IL4, PPP1R3C, LAMB1, FBP1, APH1B, IDE, AGPAT1, ADRA1A, HSPA1A, USF1, MMP9, GRB2, MICB, PLA2G1B, HECTD2, GALP, IL1RN, KLK1, APOC1, UCP2, RXRG, TP73, FABP2, DKK1, EIF2AK2, GSTM1, CCL2, KLF5, HTR2C, PON2, NEDD9, PCK2, NCAM2, LHCGR, GAPDHS, APOD, PRKAB2, TAP2, TMPRSS15, IL33, OLIG2, MS4A4E, GRB10, STH, APOC3, MC2R, TCN2, GAPDH, NUMB, APOB, SST, CAMK2G, FOS, HSD11B1, IFFO1, MS4A6A, ARL5B, PDCD11, APP, GLP1R, ADORA2A, MTHFD1L, SLC6A4, LIPA, PSENEN, DPYS, FAS, MEF2A, APOA5, TRPC4AP, LIPF, C4A, CD14, PLG, MTFP1, CXCL1, GCK, ARID5B, MME, ABCC2, GRIN3A, NAT2, GRIN3B, A1CF, HMGCS2, ADAM17, SLC6A3, SEC24C, CYP17A1, TCF7L2, ZNF202, GYS2, TREM2, CH25H, HACD1, NECTIN2, NR3C1, TMEM132C, HSPA1L, AHSG, PNLIPRP1, CLPTM1, CYP1A1, FADD, CYP19A1, GLO1, MICA, PSMB9, APOE, CHRNA2, ERCC2, F11R, DSC1, CASP8, DHCR24, PCK1, PAX4, OLR1, CASP3, AGT, PSMB7, ANXA8, DNM2, CALHM3, NPC1, ENPP2, ADRB3, SOS1, ENTPD7, ACTA2, CASP4, LRRK2, PCGF5, BIRC3, TNFRSF1B, BCL2, VDR, MEFV, HBG2, PRNP, NDST2, SERPINA3, LRP2, TCN1, CXCL12, IREB2, TTR, APOC2, CLU, PLCG1, ABCG1, PSEN1, CBLC, COX15, PITRM1, DGKB, UBD, SNCAIP, APEX1, CBS, DLST, COMT, CTSD, SMAD3, S100B, IGF1, ERCC4, NDUFA3, OAT, GMEB1, NUDT1, HNF4A, PRUNE2, NR1H2, ACOT2, EGR2, NRG1, IRS1, FOXO3, KCNMA1, IRF6, CHD4, CETP, ADRB1, APOC4, ABCA7, TNFRSF8, NAXE, ADRB2, EFNA5, NDUFB7

Column: srep40154-s4.xls-3_Disease-related_genes-Unnamed_4
Caption: Supplementary Table 3
Genes (89): CHRNB2, GABRB2, CHRNE, GRIN3A, ADRA1D, ALOX5, PTDSS2, PRKCB, BACE1, PLD1, SLC6A2, ACSL4, PSENEN, PISD, CHRNB4, GLRA1, PCYT1A, SMPD4, HTR3A, PLD2, GSS, CHRNA3, GABBR2, ATP8A1, DGKD, CHRNA10, MAOA, S100B, GNRHR, NR1I2, PRKCA, MAOB, ACHE, SLCO2B1, CHRM1, CHRNA5, CHRNA9, PDE4A, SLC7A11, SMPD3, CNR1, IKBKB, CHRNA4, CHRFAM7A, APH1A, GRIN1, CHRNA1, CHRND, LIPT1, IKBKG, CXCL8, GABRA1, CHRNA7, PTDSS1, APP, SEC14L2, SEC14L3, GABRG2, HTR7, CHRNG, DRD1, DGKG, ACY1, PHOSPHO1, SCARB1, PCYT1B, CHRNB3, PPP2CB, SEC14L4, GABRQ, PLA2G2A, CHRNA6, CHRNA2, CHUK, LIAS, PPP2CA, GRIN2B, SLC5A6, BCHE, IL1B, DRD2, DGKA, ADRA2C, PPARG, CHRNB1, HTR2A, GRIN2A, GABBR1, GRIN2D

Column: srep40154-s4.xls-3_Disease-related_genes-Unnamed_5
Caption: Supplementary Table 3
Genes (2386): TXNRD1, KCNE2, DRD4, UCP1, P4HB, HNF1B, PHEX, MLXIPL, XPNPEP2, NCF2, RELA, ZFR, NDUFV3, CS, PLAAT1, ABCB6, IL18, ACTG1, NOX1, CLU, S1PR1, FBXO8, SSNA1, REN, HEXA, EGR1, AZU1, ENPP1, AGO2, MC4R, MED1, CDKN1C, PDE1C, ERG, KCNA7, WHR1, RFTN1, HTR2A, AP1S2, IGF2, HMGA2, CD44, GLI1, POLE4, CEACAM5, SFTPA1, IL5, CTTN, KRT4, TGFBI, KRT15, PFDN4, AQP2, GJB2, FOSL1, CHKB, ATF1, CRTC1, ATP6V1H, C5AR1, PTPRU, PRKACA, AEBP1, CEBPB, CLCN3, RGS5, UBR5, AGRP, NT5E, GSN, LMNA, DNMT3B, KLK3, SPP1, CST3, NOS1, FABP2, GAGE12I, AHCY, KIR3DL3, F11R, UGT8, AMY2B, NTN1, ADCK2, NPY, CYP1A1, PKLR, ASB10, NEDD4, COG2, DBP, FAP, ADSL, TP63, KCNV2, OLFM2, PROZ, KCNJ11, CYP3A43, GPER1, CBR1, KRT18, MMRN1, SLC40A1, KCNJ1, FCGR2A, PCMTD1, CPA1, IL23R, SOCS3, UBE2T, PMCH, ITGB3, PPA1, TKT, H1-2, TXN, PRSS8, UBE4A, COX5A, CDC42, GJA1, TERF2IP, CALY, PEX5, ALG6, NTRK3, TACR1, CFAP410, GART, BDKRB2, NOX4, ECE1, CDKN2C, STEAP4, MAP3K14, NAT2, PIK3CG, GSTK1, GCLC, VLDLR, CYP1B1, ACTA1, DEFA1, NAMPT, TP73, LIMK1, SLC22A5, NR5A2, APRT, TAP1, MRFAP1, SPINK5, BACE1, SCN5A, BIK, CYP21A2, MCC, PIK3R1, NLRP3, CALM1, VSIG2, GSTP1, STK24, GATA6, GDNF, VAV1, IL4, LIF, ANXA6, DHRS9, ENG, AVPR2, MT-CO1, NGB, SDHA, FOXP3, FYN, ENPEP, PNPO, ROCK1, FANCA, THBS4, TAS2R38, PNMT, HLCS, HSPB1, CFI, IL13, MLC1, CREM, DUSP6, EXOSC8, CPT2, TMEM98, PNMA2, STAR, PARP1, PAF1, ALDH2, MTMR9, ENO2, SHF, KRT16, CCL2, NR3C1, ASAH1, ZNF469, FADS3, TMCO1, CD40LG, HPGD, ACADSB, RAB23, F12, FOS, RAB8A, COL4A5, CERS1, IFT57, KDR, PRL, ADRB2, CYP17A1, PSMB8, RPLP2, NKRF, CRCP, PTGER1, VIT, PDZK1IP1, CD28, NUCB2, BDNF, CPAP, SPAG8, SLC33A1, C3, OPN1MW, ILF3, C2, BACH1, ACOT8, SRCAP, TFF1, POLE2, OTC, SAT1, ATP2A1, HTT, AQP9, FGA, GCGR, ATP8B1, BCL2L1, IGF2R, CASR, HTR5A, SLC18A2, MAOA, GNA11, SERPINF2, HAP1, FADS2, ABCC11, CTLA4, S100A9, PAX6, RGN, ADRA1D, SYNPO, IL24, LTBP1, GCH1, JAK2, SLC22A8, HEBP1, CARD16, S1PR2, SLC4A5, LEP, GSTM5, UCK2, FABP6, APC, ATP1A1, UTP4, RNF130, PADI2, VAV3, KLC1, SEMA3A, SLC4A1, CYP11B1, AMD1, EPHA1, CEL, NPAS4, CETP, CALCR, GRK5, ABAT, CDH4, NUDT1, PTGS2, SUMO1, CIT, SERPINB1, SCD5, SHC1, PLOD1, KAT5, RIPK4, CHUK, DMPK, SLCO4C1, USO1, AHSG, SLC2A2, SCGB1A1, LTF, OXSR1, KCNF1, PDGFRB, CD99, ACR, GRB2, MAL, CTNNA1, MTX1, PECAM1, PC, HHAT, CCR8, SOD2, CDH11, PIK3C2A, FES, WDR36, CAPN2, DUSP2, MAPT, TSPO, KISS1R, CYP4F3, PDGFRA, MBIP, TNC, C16orf82, TRPM7, ACTBL2, CCN2, NOVA2, PSD, NFKB2, PLTP, TRPM4, SLC25A5, PTGFR, KCNMB1, KCNC4, ADRA2C, TRPM3, PCOLCE2, KRT20, GUSB, MVB12B, CX3CR1, NMBR, KCNJ5, VHL, ACTN3, KIT, ATP1B1, REV3L, ENTPD1, EEA1, NLRP12, EDNRB, LPA, CDH13, STMN1, NCOR2, VASP, KRT14, RANGAP1, SF1, TGM2, SLC16A9, ACSM1, SRSF5, TMPO, ADIPOR1, CYP26B1, ANTXR2, PRNP, GNAO1, PYY, P2RY2, XRCC1, CISH, LTA, SDHC, EFHC2, IL6, CD1A, WAS, GAS7, NSMF, RND3, SLC1A3, RAC1, POLR2E, KRT3, PLG, CD48, TGFBR2, NDUFC2, FOXQ1, PLAT, IGF1R, CCL4, CSE1L, ABCD1, GIPC1, MRGPRX3, CYP3A5, MTHFD2, BCAT1, DNER, JUN, ATP1A2, TPD52, OLR1, KCNA2, TGIF1, GOLGA2, CD46, ALOX5, IL1A, MSI1, ACTC1, RB1, SLC8A1, PDE3A, CCDC88C, CD69, KCNK9, F8, APOD, F11, CRH, DDAH1, PPIA, CTSD, TPP1, CSF1, SGK1, KLF6, HPS1, CDC25C, NOSIP, IKBKB, PLD2, CD34, DUOX1, PLA2G4C, AKT1, IL12B, HP, SLC22A6, CALCRL, CDR2, NSF, MTNR1A, HMGB1, PTPN11, AKR1A1, ACACA, CKM, PDE1A, C4A, ALB, LPIN1, TMEM11, IRS2, RHOF, AGER, ITIH4, CLEC5A, ADRB3, PDC, FOXC2, LAT, PPM1F, COL4A3, PROS1, PROM1, SLC12A3, UROD, CDS1, SLC25A36, LTB4R, FCGR3A, DYRK1B, PTHLH, KCNJ4, TF, CAPN10, DAPK3, FGB, ENPP2, TEK, APLN, ABI1, NRG2, PAPOLB, EYA1, FZD4, COL18A1, GADD45A, MFN2, MT1E, EPHA4, SAMHD1, SLC25A4, RNF34, RUNX1T1, REG3A, SERPINA3, TFB1M, MAPK3, MSN, KEAP1, CBS, SNCG, CDK10, CCN1, ALAS1, MMP2, EBAG9, VIPR2, HSPA5, ADORA1, PBX1, AKR1B1, TK1, TFDP1, FABP4, HSD17B1, CTH, SIRT1, LCP1, SIX1, AGTR1, FBN1, DORIP1, CORIN, FGFR2, AMY1A, EREG, CAV3, HMGXB3, NEDD9, SGCA, MAPK9, MSI2, NR1I2, CD55, TBX1, GYPA, ZNF644, ITIH2, CREBBP, WNK1, PIGF, LRP1, TRPV6, PCYT1A, TMED2, UGT1A10, HSPB8, NTF4, STAT1, SLC6A4, KRT10, TRA2A, CACNA1C, XDH, AGTR2, WAC, INHBA, ARSL, PAX3, ZEB1, ALPK3, MMP25, ADAM17, NEFL, CNDP1, PNOC, NOD2, TRPC4, IL2, CA9, IFNB1, ARG2, IFNA4, USP4, ATP2B4, ITGA2, ANG, S100B, NET1, ADD1, EPO, CFLAR, NFIC, GAA, HPSE2, PSMG1, ST6GALNAC1, CASP3, GNAQ, EHMT2, INPPL1, COL8A2, KRT1, MT-ND4, MAP2K6, SP1, HESX1, NPR1, MT-ND3, LRRC4B, RS1, FAM20C, ABR, CGA, ZNF423, STK36, ACSM3, CYP3A4, TRPC1, AHSP, LAMP1, RAPGEF5, ANGPT2, F3, BMPR1B, PIK3CA, KEL, CAMKK2, ATP6V0A1, INHA, HSF2, EDN2, LMOD1, PTS, GLP1R, CPN2, IL2RG, PTGES, HLA-C, TLX2, RRM2, CACNB2, IL3, AVP, TLR3, SQSTM1, CYP39A1, ACTA2, FNDC3B, IL18R1, RLN1, AKR1C2, MB, DAB2IP, TBK1, WWOX, SLC6A18, POLA1, HOMER1, ADD2, RIT2, SYVN1, OCM2, ADGRL2, MYH9, TGFB1, CPA6, SOD1, SUGP1, HDLBP, ANXA5, PRDX3, TMEM9B, TRPV4, CDA, RHD, LPAR5, TNFRSF10A, PDK4, NAT14, MTTP, SLC2A4RG, CNBP, CIC, TRPC6, IK, KISS1, NSG1, PRLHR, SMAD2, MEA1, OXTR, SLC5A2, GCM1, APOM, CSK, ICAM1, KLHL3, AS3MT, ATP6AP2, SCD, CHDH, ERAP2, ST18, HRAS, ANPEP, EPAS1, NDUFB3, SULT1E1, GPHA2, LTK, CNP, MAP3K12, OFD1, CCS, CXCR1, SHH, CCR5, TIMP2, RLN3, ODC1, PGF, TTPA, EDN1, COL8A1, BMP1, MSX2, OLFM1, CTSG, ABCG8, RFC4, HCFC1, GOSR2, ZIC2, TP53, HAT1, CYP2D6, VKORC1, HLA-B, CAMLG, CLOCK, NFYA, ACVRL1, STAT3, PTK2, MRS2, PDGFRL, CSMD1, SST, SLC4A7, FGD1, TRPC7, IFNA16, RBP4, MMP3, ADCY1, ACOT7, BCL2, PTAFR, GPX4, CPN1, GNAS, MITF, BAX, ADIPOQ, PRB2, VSX2, SOCS1, GPC1, SCAP, PRKCD, MEST, ABCC1, KCNA5, F2R, FBLIM1, TIMP4, MCL1, RPL29, GRIA2, VCAM1, PRKCH, SSTR1, TERT, ALDOC, CD4, WNK4, NR2E3, IRF1, ACSL1, PSMD2, CHRD, NIPBL, COL14A1, ELANE, TRPM6, GLYAT, SPTLC1, RPA1, CNTNAP2, ABCB4, ADAR, DHDDS, ADM, EMD, CDCA4, PDGFB, NOS3, FH, TNPO1, ITGB2, TFPI, RIOX1, GIP, RETN, ACCS, TMBIM6, HSD17B4, PXDN, PICK1, LCN2, RXRA, HBA1, SLC10A7, S100A8, CBFA2T2, LGALS1, PTK2B, CPB2, HIF1A, CAST, SLC34A1, DMAC2L, PWP1, BGLAP, RYR1, APLNR, IL20, OSM, ERCC8, EIF5A, GSTM2, ABCA1, NPR3, CYP7A1, CD36, SUZ12, SDHB, AIFM1, TYMS, ANOS1, FASN, IL10RA, PRRT2, ANGPTL4, ATF3, PAPSS1, ABO, MYH6, HSP90AB1, STK39, TAC1, CLIC1, BAD, VIM, FTO, HMGCR, KCND3, HSPG2, PAPPA, DIO3, RGS2, CCL28, AOPEP, KCNS1, UIMC1, FANCE, ADA, CRTC3, P2RY4, SREBF2, CTRL, FGF2, APOA1, MFSD11, IL6ST, SUCLA2, LYPD4, TRPV5, HMOX2, C1QBP, ATG9B, SHE, ITGAL, MGP, NODAL, BRCA2, IFNG, KAT8, TNFRSF11B, DBH, GPX1, TXNIP, TRG, CNTN3, SMURF1, TARDBP, PTEN, SFTPC, JAG1, CAMK2G, RNLS, PGC, BCL10, MTHFD1, WDR1, YY1, CYP27B1, FADS1, TSC22D3, MTRF1, NTSR1, TMEFF2, PDYN, TFPT, IGF1, COMMD5, HLA-F, COL11A1, SOD3, ABCC6, DAPK2, CFHR1, VEGFD, MLN, MBTPS1, ELOVL5, PLCD1, MGAM, ADK, CTBS, GLB1, ATL1, ANGPT1, ICAM2, SERPINB7, CPT1A, GIT2, PLAGL1, DRD1, MAP1LC3A, SLC22A2, CDKAL1, NR1D2, TLR2, BAG6, SEC14L2, GABRA1, ADIPOR2, TMTC1, TUBB4A, IRS1, PDE2A, PKHD1, RHOD, GH1, GATAD1, IL23A, CPZ, ABCC5, QPCT, HDC, CHAT, EPGN, SPPL2B, KCNC3, MMP13, ELL, PDE3B, NPHP4, RPS4X, CSF2RB, COX8A, IL15RA, BRI3, BCHE, PLRG1, FURIN, SLC9A5, SMAD4, WNT5A, UBL4A, APOA5, PITX2, NPHP1, RPL32, CAV2, CUL5, SKIL, NMNAT1, ATP8A2, USF1, SORBS1, CYRIB, CDKN1B, CYP2J2, CSF2, DNTT, APOL1, HAS2, PTGDR, WFS1, EN1, HSP90AA1, NPR2, HSPA4L, PNLIP, FN1, ABL2, CD63, MAPK14, CCND2, DIO2, MUSK, SLC17A5, GGT1, CCL21, AKT3, ALMS1, CHM, PSMD9, SCNN1A, FLT1, ROS1, CDKN2A, PPIB, EPHX1, PBK, ATP5PF, PPIH, ATP2B1, BIRC3, ACADS, GNB3, IGFBP2, ADRB1, AGR2, OPN4, PPP1R14D, ALOX15, IDE, SERBP1, SLC5A1, KCNMA1, CDO1, MKI67, TBXAS1, MT-ND1, KCNC1, CSH1, B3GLCT, RNH1, POU2F2, PON2, KIF19, FUT2, HPGDS, L1CAM, OLFML3, GDA, HTR1B, MET, MTAP, MAGT1, DHFR, TYR, DNAJA1, UCP3, NFATC1, GNRHR, THPO, PTPN22, SCNN1G, IRF6, NAA50, HADH, EIF3A, ALX1, OPTC, GHRL, C7, PPARD, GYPB, CHRNA3, PIP, CXCL2, TRPC3, SORL1, SDHD, TAL1, ARRB2, GLO1, CRYBB2, ATIC, IL1B, IL10RB, IDS, GJC1, GNRH1, MT-CO2, TRPV1, TTR, FLVCR2, KIF22, MUC16, POU2F1, TESC, MST1R, ZBTB38, ARHGAP1, CYP2B6, MYH10, KIAA1217, CDON, CKB, ALLC, DHCR24, FANCB, SLC1A2, KCNE3, NOXA1, CHD1, MMP9, TCFL5, EGFR, CDC7, DDX41, SLC22A17, FXN, STIP1, ATP2A2, MYO6, NEUROG1, SCNN1B, TINAGL1, MCPH1, LIN28A, TBXA2R, AGTRAP, MUC1, CCND1, SNRNP70, FPR2, GJD4, CALCA, NCK2, C1QTNF1, PHF1, FAM107A, ARF1, TIE1, TNFRSF11A, PPBP, NR4A3, PLAUR, CD68, CR1, UTS2R, NF1, ZFP36, SERPINA6, METAP2, SMTNL1, CYP1A2, GPR155, MTG1, CAMP, KCNS3, TLR4, LSR, JUNB, VANGL1, SYBU, DCXR, ID1, MYH7, RACGAP1, PTRH1, BEST1, MTHFR, ZC3HAV1, IFNA2, NFATC3, HLA-A, MRPS18C, HSH2D, HSPA8, GPI, CACNA1D, MYLK3, NR4A2, NR0B1, HHEX, PPP2CA, DNASE1, TAC3, RPL22, VEGFC, OPRK1, TNFRSF25, MC3R, KLRG1, MC2R, SRSF3, CREB1, FKBP11, PLIN2, EFNB2, ACD, ACHE, SLURP1, KRAS, SCAI, ABCA4, TAT, RFX3, PPRC1, NR6A1, ABCF1, MECP2, PTGER3, CHD3, AACS, TNNT2, MAPK7, ITGB1BP2, NPPC, HSF1, DBI, GREB1, COL5A3, NKX2-1, EDNRA, HNF1A, MADCAM1, TIMP1, CYP19A1, SSTR2, NPY1R, PROP1, CA2, GSTM3, TH, PPP1R14A, EPHB4, GRM6, AQP1, SI, CEBPA, RBMS1, ADD3, CUX1, KCNG2, AK1, RBBP8, RASA1, MME, MPL, RPS26, CD14, PCNA, AGT, SMARCD3, S100A6, GAPDH, OPA3, KCNA10, SERPINH1, HFE, RASIP1, MIB1, CCHCR1, C1QL1, SNRNP35, COL4A2, BRD2, AKT2, SARS2, BLVRA, SERPINC1, AQP4, GRWD1, TM7SF2, RORC, AKAP10, TIMP3, SNAP25, MAP2K1, MYO5A, APEH, C6, MT-CYB, F9, PAH, NFE2L2, SFTPB, ERN1, BMP5, PAM, CDT1, CPE, COX7A2L, MTOR, CPB1, CSF1R, DESI1, TYRP1, NFAT5, NFKB1, PLP2, ROPN1, RUNX1, SHC2, VAV2, AHR, S100G, CRY2, MTNR1B, SMAD3, HSD3B1, PSMD1, COL3A1, APOC3, COQ9, NRG1, SOX1, TNFSF4, KATNB1, BCS1L, CHP1, GRM1, ITK, ARMS2, LIPC, SMC3, XRN2, DUSP14, LAMA1, CYCS, NPNT, DPP4, FAS, RIGI, PTGER2, RPS6KB1, SERPING1, CDIP1, ACKR5, S100A4, DLC1, DYM, OCRL, ADCY10, CARTPT, SLC12A1, NOTCH3, STATH, GALC, TES, TCF15, UCP2, FGR, ADAMTS13, PSEN2, GRK4, APOB, GRIN2A, XYLT1, PPARG, EDF1, C4B, TUBB3, HRH1, MAT2B, SPAM1, SMS, CXCL8, LIPE, GLTP, POR, DDC, ELF3, GSTM1, CFD, KALRN, FGF1, GJA4, BCL2A1, PSMC6, RALGDS, CAD, ANK2, PHKA2, PTH1R, THBD, EDN3, MGA, NTRK2, GREM1, DSP, SDK1, ILK, XYLT2, SIX3, MICALL1, CYP2E1, PTPN1, CASQ2, PXK, KCND2, DHH, FKBP1A, SPEN, AKR1C3, RHOH, EZR, PDLIM5, G6PC3, IGFBP7, GFAP, MRC1, CYP11A1, NFIB, HAMP, MPO, OPTN, ETS1, NPTXR, PRPH2, CACNA1H, HSD11B2, ROCK2, SLC2A10, THOP1, LDLRAP1, MIF, PON1, BMP7, CDKN2B, TSPAN8, TCF7L2, LGALS13, MDH2, PSMD6, NFKBIA, LIFR, DNAJC5, FLT4, CPT1B, BMP6, G6PC1, APP, PRKCB, EIF2AK1, FKRP, SBF2, SRBD1, GRINA, SLC30A8, IDO1, SOAT1, OGG1, NISCH, CLIP1, CABCOCO1, PPARGC1A, CD40, TFAP2A, ITGAV, SFXN1, ERI1, ASS1, IKBKE, CRYAB, PCDHA3, CP, SULT2A1, LIPG, INPP5D, CRHBP, SCARB1, PSEN1, TNNI3, ESR2, CYP2C19, RAF1, ACADM, MYO7A, DBT, MYOCD, BMPR2, CYBA, PGR, ACSS2, CALB1, AZGP1, ITSN2, BHLHE22, MAP3K5, GBGT1, SLC2A1, PPP2R5B, SLC9B1, TLE1, ABCB1, ARG1, MSX1, SART3, LCAT, MS4A1, HADHA, SUCLG1, RPL4, VSX1, COMT, BID, CHRNA7, CCR1, MYLK, ERAL1, PDGFD, IAPP, GLUL, PLA2G4A, KCNQ1, CXCL5, DACT1, TCF3, TGFB3, PPIG, MSR1, GRM3, SLC23A1, NR1H4, KLK1, PLA2G5, NHERF1, FSTL3, TJP1, RASL12, THBS1, PRKAA1, IGF2BP1, HLA-DRB1, LMX1B, CMA1, NPPB, ATP2A3, CAP1, BCAR1, RNASE2, SAA1, ACVR2A, CLTC, ABHD5, NTF3, MYCN, CUL3, FGFR3, HSPD1, OSR1, CASP9, GSR, SELENOP, CAMK4, GALNS, ST13, KRT7, NFKBIB, SIGLEC12, CD2, TXK, BIRC5, TRHR, BDKRB1, GC, PPARA, KNG1, CYBB, MBL2, SIX6, PSMD3, BGN, LTBP2, PRB4, GCKR, SLC6A2, CFTR, APOA2, PTGDS, CRIPTO, SERPINB2, HSP90B1, SLC9A4, MAP2, FGF5, SMG1, HTR3A, VCL, MMP8, C6orf47, PNP, KDM5D, CNPY2, A2M, MT-ATP8, SLC25A10, MTRR, TAB3, SPR, RAMP1, NFYB, IL20RB, GPT, ALDH7A1, DGKB, GGH, UBR1, YEATS4, ITGB1, FGFR4, PAK1, IL1RN, RIPK1, BBS4, MAP3K7, SEPHS1, SLC14A1, TNFRSF10B, GATA4, C5, LRP1B, CKMT2, HBE1, NELFCD, H1-5, BBS2, MT-ND2, LIPF, PLP1, RENBP, POU1F1, PLN, B3GAT1, FOSB, PXN, MAPK8, NCOA6, RCBTB1, IDUA, MYL3, MMP1, DDIT3, PRKCG, KCNH2, RACK1, ARHGDIB, CHRNA4, PTPRN2, CFP, CEBPZ, BTG3, LDLR, GOPC, FASLG, NR5A1, PVR, MCHR2, TSC1, CYP11B2, PREP, PKD2L1, SGPL1, EFNA1, PRKG1, SLC16A1, DRD3, RAMP2, OPA1, PRKCA, DSG4, MUC7, MYH11, HGF, RPSA, MMP7, NBL1, IFNA1, CRYAA, AIF1, ASPM, NPHS1, ANXA1, ABCC8, RCAN1, LOX, TBC1D17, CYP7B1, CTBP1, NCOA7, PDE4D, CX3CL1, TAP2, CDC123, CAV1, SLC41A2, HAO2, ACO1, CXCL12, HTR2B, NOS2, WSCD2, TALDO1, PTGER4, IGF2BP2, KCNA4, SLC35G2, RFC1, SLC22A12, TMEM182, RAD50, CHI3L1, HBEGF, IMPDH2, BLMH, MRAP, SLC25A3, PDK1, CD74, ENO1, GFRA2, SOX18, SCN10A, CD83, PROC, ERBB2, BRAF, PRKN, A1BG, ACACB, PRDM16, SLC4A4, RP1, NSFL1C, BBS9, CNNM2, PDIA3, ARAP1, NT5C2, GHR, PCK2, LRP5, AKR1C1, PRKCQ, PRKAR1A, BAMBI, XIAP, TGOLN2, CLCNKB, VDR, NCF1, NEFH, IGFBP3, FGG, ATP1A4, SGCB, SMAD6, OXSM, APOE, CSF3, CASP10, PKD2, GNL3, PLA2G2A, GLA, GCK, CNR1, SERPINA1, HR, PCCB, SLC6A3, EPOR, TRH, NUMB, PTPRE, ABCB11, CYB5R3, HYCC1, SLC12A2, DRD2, PLCG2, CBL, GNAI1, FZD2, FCN3, ELOVL2, KCNG3, MYC, APLP2, PGM1, CTNNA3, TNFAIP3, FBN2, SERPINF1, FOXF1, NPPA, LDHA, ATR, PPP3R1, NAGK, RPGRIP1, KLKB1, ADRA1A, PAWR, FEN1, CD80, TNFRSF4, KRT5, RAMP3, HLA-E, GAL, FOXC1, GJA5, APOH, CASP8, P2RX7, FBLN2, VTA1, PAFAH1B2, TNFRSF1A, IFT88, PTGIR, GRHL3, SRD5A1, KCNB1, RRAD, PDE4A, MMACHC, SUCLG2, CYP27A1, PLXNB1, TACR2, TGFA, IDH1, ODF1, AREG, ADORA3, SLC6A9, VEGFA, PAEP, KRT19, F10, STOX1, POU2F3, GRIA1, IFNA6, PSMC4, SMARCA1, SELP, RFX1, LRPAP1, HPSE, HSPA1A, RPS19, ADRA2A, LTB, CDK2AP1, BCL2L11, LPL, NR3C2, TMEM70, ARHGEF11, GSTT1, NR0B2, NFIA, PCSK1, HSD3B2, TNF, PARP4, GPR50, NRGN, CRP, ATOH7, ST3GAL4, PDAP1, IL10, NDUFAB1, GPLD1, ERAP1, MTPN, EGF, GOT1, MEN1, CELSR1, CDK1, HYAL3, CYREN, MMP12, MYOC, VWF, HDAC9, ALDH18A1, AAK1, IGFBP1, MAP4K1, PLEKHM1, ELN, ADORA2A, EMB, SYP, CLDN1, SPARC, ZIC5, SSBP1, COL1A1, SLC25A40, IRF5, STH, IER3, CYP2A6, SLCO2A1, BUB1B, ACKR1, IL6R, TRIB1, SELPLG, ABCG2, MAPK1, CCL5, SRF, RAC2, MEF2C, ASIC3, KYNU, LEPR, PTGIS, PRRC2A, NOS1AP, BTN2A1, FAM3A, IFI44, SLC1A1, SRSF1, PLA2G7, SLC27A1, FMN1, CYP4A11, NR4A1, ACAT1, F2, SMN1, FOXO1, TNFSF11, CNR2, DCX, ATP6V0A2, NR1H3, PNPLA6, PPT1, TRIM21, LGALS2, AOC3, PLEKHA7, SMTN, UMOD, BMP3, PAG1, CCN6, HBG2, P2RX1, ITGA4, CYP2C9, TPO, DES, G6PD, PIM1, CSPG5, CDK20, TRHDE, P2RY12, TERF1, NOSTRIN, NAT10, ATG5, MAP2K4, OCIAD2, ECE2, DNAJB1, GYS1, NFYC, ITGAX, NBAS, PSG5, MAPKAP1, PPP1R2C, SUCNR1, BRD1, PKIA, DAG1, MAOB, PPY, EGLN3, IFI30, HSPA4, PTPRC, GATA1, FPR1, SLMAP, CYB561, NKX2-5, HSPB7, CD59, PLXNA2, PAK3, GFRA1, TNFRSF21, BSND, SELL, IKBKG, SLC22A3, CYP2C8, ERCC6L, MPV17, STAT4, GRIA4, COL5A1, SRC, GRK2, RFX4, COX6B1, EP300, NGF, INSR, ZNF652, DLD, ME1, STAB2, PPP1R13B, CD200, SGSM3, TRPC5, ACTN4, AR, CNTN2, NCAM1, NF2, DICER1, CD86, HEXB, EMG1, SFTPD, HDAC5, INS, NUDT6, ZNF260, NEUROD1, CLCN5, HNRNPC, ITGAM, PF4, AMFR, CXCR4, CNTF, PRF1, CD160, HBB, C5AR2, COL1A2, ACOX1, NPDC1, SPINK1, GABBR1, NOLC1, RGS1, SMAD1, MAT1A, MBP, EXOSC1, CRHR1, FUS, PKD1, SPAG9, CCL3, ADAMTSL4, CTSS, DAP, DDAH2, F5, ALDH5A1, MAPKAPK2, COCH, ELK3, CDKN1A, PPP1R12A, PTGS1, LAMA2, EDA, PROCR, CYP3A7, NTS, SELE, NEB, HSD11B1, ARNT, B2M, POMGNT1, JPH3, EPHB1, TRAF7, TFRC, CHIT1, PTBP1, HMOX1, EGLN2, GOLT1B, PTX3, AMBP, EMILIN1, STAT5B, SOX17, ALPP, TPM2, AARS1, SLC67A1, SLC2A9, NEDD4L, NXF1, HSD17B7, ATF2, GTPBP1, FADD, PRKD1, LOXL1, IL2RA, SCYL1, AKAP13, MTHFD1L, TPT1, DOCK3, CTF1, ALDH1A3, PDIK1L, WT1, DGUOK, GP2, OGT, RAB34, CDK2, DCP1A, PLCB1, XPA, GBA1, RHO, GGT5, LPO, CDKL1, ETV3, SLC41A1, EPHB2, LAMC2, ACE2, SERPINB9, WDR5, COL9A3, TCIRG1, CA3, MAP6, PCDHA8, EIF3K, GSTA4, TUBA1B, PADI4, SLC25A20, PRCP, VIPR1, CA8, STUB1, CCNA2, EPHA2, CACNA1F, CHGA, CRCT1, PPL, TANK, RANBP2, TWF1, HTR1A, SLC26A5, SRY, CYP46A1, EPHX2, AGXT, SRL, HK2, KL, CXCL10, WNT1, GSTO1, CASP4, SLC9A3, AGL, SOCS2, EIF2AK3, POMT1, SLC23A2, IL19, LIPA, HK1, HAVCR1, IFNL3, SRD5A2, LNPEP, MSTN, SERPINB4, SLC9A1, MACF1, PSMD4, MASP2, GPR37, TPPP3, NTRK1, REL, GPX3, CHGB, HLA-G, MFRP, MC1R, PUDP, DUOX2, TRIO, SERPINE1, ADH1B, TNFRSF1B, CASP2, BECN1, UTS2, SLCO1B1, LPCAT3, SHBG, ASAP1, ETV1, POMC, RFXAP, IDH2, CRY1, DNM1L, POLL, AIMP1, TG, CD8A, LAMTOR2, KCNE1, NQO1, COX10, CRABP1, CDH1, SERPINA4, F7, GRM5, ATM, AMY2A, ANGPTL1, RAP2A, SULT1A1, GHRH, TPK1, CAT, FLNA, OVOL2, CYP4F2, TGFB2, AFP, CCT4, ESR1, NUDT2, PTCRA, SH2D1A, TPM1, SLC2A4, GRIN1, NLRP1, CALB2, SH2B1, CHRM1, RRAS, TSHR, ITPA, SMARCB1, ACE, PDGFA, ADRA2B, HTRA1, AGA, LRP2, ITGA2B, FCGR1A, RGS4, KIR3DL1, APOC1, UCN, TBX2, GRM2, ACLY, CD79A, RHOA, CD19, NPHS2, GTF3C1, PZP, CLUL1, EBP, FMO3, PCDHA5, CNTLN, SH3PXD2A, MOV10, RAB12, BMP2, KIR3DL2, SH2B3, ALOX5AP, SF3B2, PTCH1, CFH, PDE5A, ADCYAP1, GPR162, CGB5, RET, SLPI, GNAI2, RRBP1, EI24, H3C1, C1QB, ABCB7, FSHR, MUC5AC, KRT8, CAPN13, WIF1, SLC26A4, FUT1, VIP, COL4A1, PTH, BMP4, PCLAF, PEPD, SREBF1
